Gene lists read by software from the paper's tables and supplementary files (Rummagene). Names were converted to human gene symbols, whatever the organism studied; row order is not kept.

Genes (10): PIK3C2B, BCL6, USP9X, INPP4A, TCF7L2, EPHA7, KMT2D, ATRX, NUP93, EP300
Column: fonc-11-628531.nxml--Unknown_genetic_change

Paper: PMC8379014
